Source: Rummagene, which extracts columns of genes from supplementary tables. Genes are given as human symbols even where the study used another organism, and not in the table's order.

Genes (10): CARM1, HSPA8, PRMT1, PRMT2, PRMT3, PRMT5, PRMT6, PRMT7, PRMT8, PRMT9
Column: main.nxml--PRMTs
Caption: growth, invasion, metastasis, immune response, and metabolism both dependent or independent on arginine methylation (**Table 2**)  The role of PRMTs in HCCPRMT1STAT3 signalingTGF-β1/Smad pathwayIL-6-STAT3PRMT2PRMT3PRMT4Nuclear AMPK-SKP2-CARM1PRMT5CDK4 at R24WNT-β-cateninSREBP1α at R321PRMT6ERK-PKM2HSC70PRMT7PRMT8PRMT9

Paper: PMC8353347
